Paper: PMC2895966
Gene lists read by software from the paper's tables and supplementary files (Rummagene). Names were converted to human gene symbols, whatever the organism studied; row order is not kept.

Column: v1.xml-Table_2-Disease
Genes (6): HTT, AR, ATXN1, CFTR, ATXN7, ATXN3
